Paper: PMC6607987
Gene lists read by software from the paper's tables and supplementary files (Rummagene). Names were converted to human gene symbols, whatever the organism studied; row order is not kept.

Column: cmar-11-5845.nxml--Genes
Caption: instructions and methods described in references.23,24 Primers used in qPCR experiments are listed in **Table 1**  Premiers used in qPCR experiemntsE-cadherinN-cadherinVimentinTIMP-1MMP3MMP9ZEB1GAPDH
Genes (5): GAPDH MMP3 MMP9 TIMP1 ZEB1
